Gene lists read by software from the paper's tables and supplementary files (Rummagene). Names were converted to human gene symbols, whatever the organism studied; row order is not kept.

Genes (23): ARL15, CASZ1, CDKAL1, CRYBG1, CTNND2, DCDC2, DDAH1, DNAH7, EPHB1, GABRB1, GCM1, HMCN1, KCNJ3, MARCHF1, MED12L, OSMR, PAK2, PRKN, PTBP2, SPOCK3, TFRC, ULK4, ZNF804B
Column: 40170_2023_324_MOESM2_ESM.docx-0-Gene
Caption: a p < 5 × 10−5 through Bonferroni correction from GWAS were selected (Table **S1**)  Additional file 2. Supplementary Table S1. SNPs used to construct GRS

Genes (23): ADARB2, AXL, CHST3, CYP7B1, DLGAP2, DNAAF4, DPP6, ELFN2, ELMO1, GOLGA5, HS3ST2, HS3ST4, KCNH5, MDGA2, NRCAM, RAD51D, RBM11, RFFL, SLC14A2, SOX6, TENM4, USP36, USP42
Column: 40170_2023_324_MOESM2_ESM.docx-0-Gene_1
Caption: a p < 5 × 10−5 through Bonferroni correction from GWAS were selected (Table **S1**)  Additional file 2. Supplementary Table S1. SNPs used to construct GRS

Paper: PMC10696702
